Paper: PMC10874889
Gene lists read by software from the paper's tables and supplementary files (Rummagene). Names were converted to human gene symbols, whatever the organism studied; row order is not kept.

Column: 41417_2023_705_MOESM2_ESM.xlsx-Table_S2-Unnamed_3
Genes (1367): AACS, AAGAB, AAK1, ABCA3, ABCC1, ABCC10, ABCC4, ABHD11, ABHD17C, ABLIM2, ABR, ACBD3, ACBD6, ACE, ACLY, ACOT11, ACSS1, ACTL6A, ACVR2A, ACYP1, ADAM15, ADAM17, ADAM28, ADAM32, ADAM9, ADAMTSL5, ADAP1, ADCY6, ADD3, ADGRG1, ADGRL1, ADNP, ADNP2, ADORA1, ADRA2A, ADRA2C, ADSS2, AFAP1, AGAP1, AGBL3, AGR2, AGRN, AHNAK2, AJM1, ALDH18A1, ALDOA, ALS2CL, AMPD3, ANKEF1, ANKIB1, ANKMY1, ANKMY2, ANKRD10, ANKRD27, ANKRD36, ANKRD36B, ANKRD36C, ANKS6, ANLN, ANO8, ANO9, ANXA11, ANXA13, ANXA2, ANXA4, AP1G2, AP1S1, AP1S3, AP3M2, AQP1, ARFGEF3, ARHGAP11A, ARHGAP12, ARHGAP27, ARHGAP8, ARHGEF10, ARHGEF16, ARHGEF18, ARHGEF2, ARHGEF28, ARHGEF3, ARHGEF38, ARHGEF39, ARL14, ARMC9, ARPC2, ARRDC2, ARSJ, ASAP2, ASNS, ASPHD1, ASPM, ATIC, ATN1, ATP13A2, ATP13A4, ATP1A1, ATP1B1, ATP2A3, ATP2C2, ATP8B1, AVL9, B3GALNT2, B3GALT5, B3GNT5, B4GALNT3, B4GALT4, BACE2, BAIAP2L1, BAIAP2L2, BARX2, BAZ2A, BBS4, BCAS4, BCL11A, BCL2L15, BCL9, BCL9L, BFSP1, BHLHE41, BICD1, BICDL1, BICDL2, BLZF1, BMP4, BMPR1A, BMS1, BRCA1, BROX, BSPRY, BTBD1, BTBD3, BTBD7, BZW2, C14orf93, C1GALT1, C1orf198, C20orf96, C21orf58, C2CD3, C2CD4A, C2CD4D, C3orf52, C9orf152, CA9, CABIN1, CACNA1C, CACNA1D, CACNB3, CAMSAP2, CANT1, CAPN1, CAPN2, CAPN8, CAPRIN2, CARD10, CARD11, CARD14, CARMIL1, CARNS1, CASK, CASZ1, CATSPERG, CBFA2T2, CBX1, CBX2, CBX3, CBX4, CBX8, CCDC112, CCDC120, CCDC171, CCDC183, CCDC186, CCDC24, CCDC30, CCDC34, CCDC7, CCDC78, CCDC93, CCDC97, CCDC9B, CCND1, CCNJ, CCNO, CCT6A, CD24, CD2AP, CD46, CD58, CDC20, CDC25A, CDC42BPG, CDC42EP1, CDC45, CDC7, CDCP1, CDH17, CDIN1, CDK1, CDK20, CDK5RAP3, CDKN2A, CDR2L, CDS1, CELSR1, CEMIP, CENPF, CENPM, CENPO, CENPU, CEP112, CEP126, CEP131, CEP152, CEP89, CFAP298, CFAP92, CHAF1B, CHCHD3, CHD3, CHEK1, CHMP4B, CHST3, CHTOP, CIP2A, CIZ1, CLBA1, CLCN3, CLDN18, CLDN4, CLDN7, CLIP2, CLK2, CLSPN, CLSTN1, CLTB, CMTM4, CNKSR1, CNNM4, CNOT11, CNOT6, COA1, COG2, COL16A1, COPS7B, CORO1B, CORO2A, COX19, CPNE7, CRACD, CRACDL, CREB3, CREB3L1, CRIM1, CRYBG2, CS, CSE1L, CSGALNACT1, CSNK1E, CSNK1G1, CSNK2A1, CSTPP1, CTBP2, CTNNA1, CTNND2, CTSE, CTSV, CTTNBP2NL, CUEDC1, CUL7, CXADR, CYB561, CYCS, CYP27B1, CYP2R1, CYREN, CYRIB, CYSTM1, CYTH2, DAB2IP, DAGLA, DBNDD2, DBNL, DBR1, DCDC2, DCK, DCLRE1C, DCTN2, DCTPP1, DDR1, DDX11, DEGS2, DEPDC1B, DESI2, DGKE, DGKH, DHX32, DHX57, DHX9, DIAPH3, DKC1, DLG3, DLG5, DLGAP1, DMKN, DMPK, DNAAF3, DNAH7, DNAJA4, DNAJC10, DNASE1, DNM1L, DNM2, DNMT3A, DOCK1, DOCK6, DOCK7, DOK7, DPH7, DPP8, DRC10, DSG2, DSN1, DSTYK, DTD1, DTL, DUOXA1, DUSP18, DUSP4, DYNC1I2, DYNC2I1, DYNC2LI1, DYRK2, DZANK1, DZIP1, E2F1, E2F5, E2F7, ECT2, EEF1A2, EEF1E1, EFL1, EFNA4, EFNA5, EFNB1, EFNB2, EGLN3, EHF, EIF5A2, EIPR1, ELAPOR1, ELF3, ELMO3, ELOVL1, ELOVL7, EML2, EMX1, ENAH, ENO2, ENPP4, ENPP5, ENTPD3, ENTPD6, ENTREP1, EOGT, EPB41L1, EPCAM, EPHA10, EPHA4, EPHB3, EPN3, EPPK1, EPRS1, EPS8, EPS8L1, EPS8L3, ERLN, ERMP1, ESCO2, ESRP1, ESYT3, ETV4, EVPL, EXD2, EXO1, EXOC6B, EZH2, EZR, F2RL1, F3, FA2H, FABP5, FAIM, FAM111B, FAM117B, FAM135A, FAM167A, FAM174B, FAM177B, FAM219B, FAM222B, FAM241B, FAM3D, FAM81A, FANCG, FBLIM1, FBXL13, FBXL16, FBXL19, FBXL2, FBXL8, FBXO16, FBXO32, FBXO41, FBXW8, FERMT1, FFAR4, FGD6, FGF13, FGFR2, FHAD1, FHDC1, FHIP1A, FHL2, FIBCD1, FKBP14, FKBP9, FLRT2, FLVCR1, FMN1, FMNL2, FNBP1L, FOXL1, FOXO6, FOXQ1, FRAS1, FRMD3, FRMD5, FRYL, FSD1L, FUT1, FUT2, FUT3, FUT4, FUT8, FXYD2, FZD3, FZD6, G6PC3, GABBR1, GALNT10, GALNT12, GALNT3, GART, GAS2L3, GATA6, GATAD1, GCC2, GCNT3, GCOM1, GIPC1, GIPR, GK5, GLRX3, GLS, GMCL1, GMDS, GMNN, GNPAT, GOLGA3, GOLM1, GOLPH3L, GORAB, GPATCH2, GPATCH4, GPATCH8, GPC4, GPD2, GPR35, GPRC5A, GPRIN1, GRAMD1B, GRB7, GRHL2, GRIN1, GRIN2A, GSTO2, GSTP1, GTF2F2, GTF3C2, GTF3C3, GTF3C4, GTPBP4, GULP1, H2AC25, H2AC4, H2BC11, H2BC13, H2BC5, H3C12, H3C6, H4C1, H4C5, H4C8, HARS2, HAS3, HDAC1, HDGFL3, HEATR1, HEATR5B, HEATR6, HELLS, HEPH, HES4, HEXA, HEY1, HID1, HJURP, HK1, HMGA1, HMGN1, HMGN4, HMGXB3, HMMR, HNF1B, HNRNPLL, HOOK2, HOXB5, HPS4, HR, HRAS, HRH1, HS3ST1, HSD11B2, IARS1, ICA1, ICA1L, IDUA, IFT172, IFT27, IGBP1, IGF2BP2, IGF2BP3, IGSF3, IGSF9B, IL17RD, ILDR1, ILF2, INAVA, INF2, INO80D, INPP4B, INTS2, INTS3, INTS9, INTU, IQCE, IQCK, IQGAP3, IRF3, IST1, ITGA2, ITGA3, ITGA6, ITGAV, ITGB1, ITGB1BP1, ITGB6, ITGB8, ITM2C, ITPA, ITPR3, JAG1, JAG2, JRK, JUP, KANSL1, KATNBL1, KAZALD1, KBTBD2, KCNH8, KCNJ11, KCNK5, KCNN4, KCTD1, KCTD7, KDELR3, KDF1, KDM3A, KDM5B, KHDC4, KIAA0319, KIAA1549, KIF11, KIF13B, KIF14, KIF18A, KIF3C, KIF5A, KIF5B, KLC2, KLF5, KLHL12, KLHL17, KLK10, KMT2E, KMT5C, KNOP1, KRABD5, KRT15, KRT19, KRT7, KRT80, KRTCAP3, KSR2, L3MBTL1, LAD1, LAMA3, LAMB3, LAMC1, LAMC2, LAPTM4B, LCOR, LCORL, LDAF1, LEPROTL1, LETM2, LFNG, LGALS3, LGALS4, LIG3, LIMA1, LIMCH1, LINGO1, LIPH, LLGL2, LMTK3, LNPEP, LPAR2, LPCAT4, LRATD1, LRBA, LRIG2, LRIG3, LRP8, LRRC1, LRRC36, LRRC73, LRRC8B, LTO1, LUZP1, LYPD6, LYPD6B, LZTS2, MAL2, MAML2, MANEAL, MAP3K1, MAP3K21, MAP3K9, MAP4K3, MAP4K5, MAPK8IP3, MAPRE1, MAPT, MARK2, MARVELD1, MAT2A, MB21D2, MBOAT1, MCF2L, MCM10, MCM3, MCM4, MCM6, MCM7, MCU, MDFI, MEAK7, MECOM, MED22, MEIS2, MELTF, MEX3B, MEX3C, MFN1, MFSD6, MGAM2, MGAT3, MIB1, MICALL2, MIER2, MINDY2, MINK1, MISP, MLLT3, MLPH, MMP14, MMP7, MN1, MND1, MNS1, MNX1, MOB3B, MPP3, MPZL1, MRE11, MRGBP, MROH1, MSANTD2, MSH2, MSI2, MST1R, MSTO1, MTA3, MTCL1, MTCL2, MTMR11, MTMR8, MUC1, MUC13, MUC20, MUC6, MVP, MYO10, MYO1C, MYO5B, MYO5C, MYO6, MYO7B, MYOF, MYOM3, MYSM1, MYZAP, MZF1, N4BP3, NAA40, NALCN, NALF2, NANOS1, NBEA, NBL1, NCAPD2, NCAPG2, NCAPH, NCBP2, NCDN, NCEH1, NCKAP1, NCR3LG1, NDC1, NECTIN4, NEO1, NEURL3, NFATC4, NFE2L3, NHSL3, NIBAN2, NIPA1, NIPAL2, NIPSNAP2, NMB, NOL4L, NOP56, NPAS2, NPDC1, NPM3, NPTN, NQO1, NSD2, NSMAF, NT5C3A, NT5DC2, NTM, NTPCR, NUDT1, NUDT18, NUF2, OBSCN, ODC1, OLA1, OPHN1, OSBP2, OSBPL10, OSBPL2, OSBPL3, OSBPL5, OTUB2, OTUD3, OTX1, OVOL2, OXTR, P2RX4, P3H4, P4HA2, P4HTM, PACRGL, PACSIN2, PAFAH1B3, PAK6, PAQR5, PARD6B, PARM1, PARP6, PASK, PATJ, PAWR, PBK, PCBP4, PCGF2, PCLO, PCNX2, PDCD10, PDCL3, PDE1C, PDE4A, PDE5A, PDE7A, PDE9A, PDGFA, PDGFB, PDP1, PDX1, PDZK1IP1, PFKFB2, PFKP, PGAP4, PHETA2, PHF14, PHLDA3, PIAS3, PICK1, PIGC, PIK3C2B, PIK3CB, PIP4K2C, PIP5K1B, PKDCC, PKM, PKMYT1, PKP3, PKP4, PLA2G4F, PLCB4, PLCD3, PLCG1, PLD1, PLEKHB1, PLEKHB2, PLEKHG4, PLEKHG5, PLEKHG6, PLEKHH1, PLEKHH2, PLEKHJ1, PLEKHN1, PLK1, PLK4, PLLP, PLPP5, PLS1, PLXNB3, POC1B, PODXL, POF1B, POGK, POLA1, POLD3, POLM, POLR2B, POLR2H, POLR3D, POMK, POP1, PPFIA3, PPIC, PPM1G, PPM1H, PPM1N, PPP1R12A, PPP1R13L, PPP1R37, PPP1R9A, PRDM16, PRDM4, PRDM5, PRELID2, PRELID3A, PRELID3B, PREPL, PRKCI, PRKX, PRMT1, PROSER1, PRP4K, PRPF39, PRR11, PRR15L, PRR36, PRSS12, PRSS16, PRSS22, PRUNE2, PRXL2B, PSORS1C1, PTBP3, PTCH1, PTHLH, PTK2, PTK6, PTK7, PTPDC1, PTPN12, PTPN14, PTPRM, PTPRN2, PUM3, PUS7, PWWP2B, PYCR2, PYGB, PYGO2, QTRT2, RAB11A, RAB11FIP1, RAB25, RAB36, RAB3B, RAB3D, RAB3GAP2, RAB3IP, RABEP2, RABGAP1L, RABGGTB, RABL6, RAD18, RAD54L, RAD9A, RAI1, RALA, RALGAPB, RALGPS1, RANBP17, RAP1GAP, RAPGEF3, RARG, RASA1, RASAL1, RASAL2, RASEF, RASSF6, RASSF9, RAVER2, RBBP8, RBBP8NL, RBM28, RBM3, RBMX, RCAN3, RCC1, RCC2, RCN2, RDH13, RELL2, RFWD3, RFX3, RGL3, RHBDL2, RHPN1, RHPN2, RIF1, RIMKLA, RIOK1, RNF207, RNF32, RNF39, RNF43, ROR1, RPGRIP1L, RPL22L1, RSPH1, RSRC2, RSRP1, RTL6, RTN2, RUSC1, S100A10, S100A11, S100A6, SACK1B, SAE1, SAMD1, SAMD13, SAPCD2, SBK1, SCNN1A, SDCCAG8, SEC23B, SEC23IP, SELENOW, SEMA3C, SEMA3E, SEMA4F, SENP1, SERHL2, SERPINB6, SERPINE2, SETD4, SF3B4, SFXN3, SGPP2, SGSM1, SH2D3A, SH2D6, SH3GLB2, SH3PXD2B, SH3RF1, SH3TC2, SH3YL1, SIM2, SIPA1L3, SLC12A8, SLC1A5, SLC22A5, SLC25A24, SLC25A35, SLC25A51, SLC26A2, SLC26A6, SLC28A3, SLC29A2, SLC2A1, SLC35A2, SLC35E4, SLC35F2, SLC37A3, SLC38A1, SLC39A10, SLC39A7, SLC44A2, SLC44A3, SLC44A4, SLC4A3, SLC52A3, SLC5A1, SLC60A1, SLC7A1, SLCO5A1, SLFN13, SLK, SMAD3, SMAGP, SMARCA4, SMG9, SMIM31, SMIM5, SMOX, SMTN, SMURF1, SMYD2, SNAP25, SNAPC3, SNRPA1, SNX15, SNX25, SORT1, SOX8, SOX9, SP4, SP6, SPAG1, SPATA12, SPATA6, SPATS2, SPECC1, SPEG, SPICE1, SPIN1, SPINT2, SPIRE2, SPMIP4, SPNS1, SPNS3, SPP1, SPRED1, SPRING1, SPRY4, SPTLC1, SPTLC2, SRC, SRD5A3, SRGAP1, SRI, SRPK2, ST14, STAMBP, STIL, STIM2, STIP1, STK11IP, STK17A, STK24, STK31, STMN1, STPG1, STRIP2, STX19, STX1A, STX3, STXBP1, STXBP6, STYK1, SUCO, SUDS3, SULT1C2, SUN1, SUPT3H, SUV39H2, SVIP, SWAP70, SYNGAP1, SYNJ2, SYT13, SYT8, SYTL1, SYTL2, TACC1, TACSTD2, TAF1A, TAF1D, TAF4B, TAGLN2, TANC1, TARBP1, TASP1, TAX1BP1, TAX1BP3, TBC1D22B, TBC1D30, TBC1D32, TBCB, TBL2, TC2N, TCEAL9, TCERG1, TCF12, TCF3, TCOF1, TDG, TESC, TEX9, TFAP2A, TFCP2L1, TFF1, TFF2, TFF3, TFRC, TGFA, THADA, TIAM2, TICRR, TINAGL1, TJP3, TK1, TLCD3A, TLCD5, TLDC2, TLK2, TLN2, TMC4, TMC5, TMC7, TMED3, TMEM102, TMEM132A, TMEM144, TMEM163, TMEM165, TMEM168, TMEM171, TMEM181, TMEM183A, TMEM184A, TMEM184B, TMEM234, TMEM44, TMEM54, TMEM62, TMEM63A, TMEM65, TMEM87A, TMEM87B, TMPRSS4, TMSB10, TMTC2, TNFRSF11A, TNFRSF21, TNPO1, TONSL, TOP6BL, TOR4A, TOX3, TPBG, TPD52, TPGS2, TPM1, TPM4, TPX2, TRAF2, TRAK1, TRERF1, TRIM11, TRIM3, TRIM31, TRIM32, TRIM45, TRIM59, TRIM65, TRIOBP, TRIP10, TRNP1, TROAP, TRPM4, TSEN15, TSEN54, TSGA10, TSLIG3B, TSPAN1, TSPAN13, TSPAN15, TSPAN17, TSPAN3, TTC13, TTC22, TTC39A, TTF2, TTLL1, TTLL4, TTYH1, TTYH3, TUFT1, TUG1, TULP3, TUSC3, TYRO3, UBA2, UBAP2, UBAP2L, UBE2C, UBE2I, UBE2Q2, UBE2Z, UCK2, UEVLD, UGGT2, UGT8, UNC45A, UNC5B, USP21, USP3, USP33, USP54, UTP20, UXS1, VANGL1, VANGL2, VASH2, VASP, VEPH1, VEZT, VGLL4, VILL, VOPP1, VPS13C, VPS41, VPS45, VPS50, VPS54, VPS72, VSIG10, VSIG2, VTCN1, VWA7, WDR35, WDR73, WDR75, WIPF3, WNK2, WNK4, WNT4, WNT7B, WRN, WSB2, XKR6, XPNPEP1, XPO1, XPO5, YKT6, YWHAZ, ZBED5, ZBTB26, ZBTB7C, ZC2HC1A, ZC3HAV1L, ZDHHC1, ZDHHC23, ZFP62, ZG16B, ZMIZ2, ZMYM5, ZMYND8, ZNF112, ZNF138, ZNF14, ZNF143, ZNF146, ZNF160, ZNF184, ZNF20, ZNF226, ZNF28, ZNF280B, ZNF296, ZNF300, ZNF320, ZNF337, ZNF384, ZNF419, ZNF440, ZNF443, ZNF449, ZNF518A, ZNF519, ZNF543, ZNF550, ZNF551, ZNF562, ZNF587, ZNF607, ZNF610, ZNF611, ZNF623, ZNF624, ZNF669, ZNF675, ZNF678, ZNF692, ZNF70, ZNF703, ZNF706, ZNF713, ZNF718, ZNF766, ZNF774, ZNF783, ZNF789, ZNF816, ZNF84, ZNF841, ZNF875, ZNF888, ZNF92, ZSCAN20, ZSWIM4, ZWILCH, ZWINT
